Paper: PMC11044820
Source: Rummagene, which extracts columns of genes from supplementary tables. Genes are given as human symbols even where the study used another organism, and not in the table's order.

Column: JCMM-28-e18322.nxml-TABLE_2-DEIRGs
Genes (16): TYMP DUOX2 ADRM1 TNFRSF18 TFR2 PAK4 FPR3 PLXNA1 A2M UNC93B1 DLL4 ESRRA CCL24 PLXNB2 BCL3 SPP1
